Paper: PMC13553801
Source: Rummagene, which extracts columns of genes from supplementary tables. Genes are given as human symbols even where the study used another organism, and not in the table's order.

Column: v1.xml-TABLE_1-Gene
Genes (6): CBX8, FAM168B, MRPL49, P2RX5, TNFSF14, UQCRQ
